Paper: PMC11282742
Gene lists read by software from the paper's tables and supplementary files (Rummagene). Names were converted to human gene symbols, whatever the organism studied; row order is not kept.

Column: 13046_2024_3114_MOESM3_ESM.xlsx-CAFs_markers_副本-DEGs
Genes (556): P4HA1, GPNMB, FNDC1, PDLIM4, MAN2A1, KIAA0930, SCARA5, SPSB1, LRP10, FBLN2, MMD, PDZRN3, PRDM1, EGLN3, SHISA4, DCBLD1, EDIL3, COPZ2, TM4SF1, NCAM1, ECM1, IL15RA, BACE1, CLCN3, PLAT, CCL2, ADGRL3, PKDCC, STMN3, PTPRM, SAMD11, KCTD12, EHBP1, CTSO, MYDGF, GNG2, FGFR1, LEF1, P3H3, RGS3, TSPAN33, SSR3, GCLC, NEO1, ALDH18A1, UNC5C, PHF10, LXN, SERPINF1, GAA, TNFRSF6B, SMPDL3A, TSPAN9, GPX7, DNASE2, PGD, TSHZ2, SQOR, CCN4, TTC3, PTCH1, LGALS9, PLIN3, HTRA1, TNFSF10, PRNP, ACVR1, CPZ, LAMA2, PRDX4, PTPRE, DPP7, COL5A1, TMEM158, WWP1, TP53I13, SERPINE1, SH3PXD2B, FUCA2, CST3, IFI30, ACAA2, NTM, SAT1, ISLR, SSC5D, RCN2, RNASET2, TPBG, GNPDA1, RAB32, GOLM1, EFEMP1, ACVRL1, PALLD, AKR1B1, SOX6, TIMP1, IRS1, CFD, COL6A1, FGF7, CISD1, TENT5A, FAM20C, MPST, TXNIP, COL8A1, ADAM19, ABCC4, AGTRAP, STMN2, SLC46A3, FKBP9, PARVB, SEC24D, MCTP2, PRKAR2B, NEGR1, DRAM1, RGS2, AKR1A1, LIMA1, CMIP, RARRES1, NAV1, PLAU, SGCD, EMID1, PTGIS, HEXA, FBH1, MOXD1, PRELP, CHST14, ANKH, FOXF2, DNM1, ENC1, SLC39A13, MRAS, PCDH18, CPQ, TWIST1, S100A10, FSTL3, FAT4, UNC5B, INHBA, NCOA7, IL32, PLPP3, LRP3, COTL1, VAT1, CH25H, TMEM200A, PDGFRA, TMEM9B, HOMER3, IL1R1, IGF2, SLC39A7, TST, NSG1, C3, MAN2B1, TPST1, WNT2, KIAA1217, FAM229B, SSPN, HS6ST1, SMAD1, COL11A1, TNFAIP2, TGFBR2, LUM, LRP1, RECK, TMEM45A, SH3BP5, LPAR1, CCN2, NUCB2, MMP23B, OTULINL, RCN3, TIMP2, SVIL, PPP3CA, VEGFB, SOD2, CAVIN2, PTK7, TUBB2A, ISOC2, TPP1, C2, CCDC186, IMPDH1, PLAAT4, TCTN1, RCN1, TSKU, LARP6, PITX1, TRIOBP, CD55, B4GALT1, NUAK1, LOX, EPSTI1, NNMT, LTBP2, PCOLCE, DCHS1, UAP1, PDGFC, SLC16A3, ANTXR1, CMTM3, MXRA5, LTBP4, GPC4, HEG1, BMP5, TMEM98, GPC1, BASP1, COL6A3, DUSP5, APOL1, SVEP1, BICC1, BDKRB2, CCDC80, MPZL1, PAPSS2, PODN, RAI14, COL7A1, FKBP10, LAMB1, SCARF2, FBLN5, ALAS1, ITIH5, PMP22, NFKBIA, WNT5A, COL4A5, SH3BP4, STAT1, FRMD6, FSCN1, JDP2, SDC3, LACTB, LAMP2, CFB, IGFBP6, CDH11, SLC1A5, G0S2, MGAT1, AEBP1, CXCR4, CTSF, IFNGR2, CPED1, ACO1, CHIC2, PTGFRN, KREMEN1, YIF1B, C1R, SNED1, PTGER2, GLIPR1, CTSK, ACSL4, UGDH, LIMCH1, FBLN1, PTS, TMEM176B, PDPN, GDF15, CDH13, SERPINE2, VCAN, MMP2, TMEM176A, TCF21, SHC1, PTGES, HSD17B2, PYCR1, MDK, FLNB, FUOM, WNT4, EDNRB, DAB2, TMEM119, COL12A1, SMIM3, VCAM1, SSR4, CAPN7, DESI2, KCTD9, LMCD1, DLL1, FIBIN, DBN1, CXCL1, GRN, CCDC71L, GASK1B, ISOC1, RIN2, QSOX1, CPXM1, PRICKLE1, SERPINB1, LRRN4CL, SETD7, RARRES2, ROBO1, P3H4, METRNL, APOD, IL7R, NDRG1, HGF, DACT1, PLAUR, CARD16, ASPH, SH3D19, LY6E, PLXDC2, ANXA2, ITGA11, CASP4, GPX8, WARS1, EMILIN1, NXN, CXCL14, TRAM2, ITPR2, PYCARD, SPRY2, LRRK1, TIMP3, PLPP1, IL6ST, ETV1, NRG1, ARL4C, SDC4, MAGED1, ANTXR2, THBS2, CYB5A, S100A13, TRPA1, KDELR3, ANGPTL2, CTSS, LMAN1, COL1A2, F3, GXYLT2, ECHDC2, SLC44A1, CYBRD1, TSPAN6, SMURF2, ERAP1, CERCAM, PSD3, PCDH7, RGS10, TMED3, CSF1, ADM, APLP2, GJA1, CREB3L1, YES1, C12orf75, CTSC, KIAA1755, NUMBL, P4HA2, CD82, MAN1A1, ZCCHC24, RHBDD2, RHOBTB1, B3GNT9, FAP, COL16A1, LOXL1, CYP27A1, ZEB1, DMKN, COL6A2, SIL1, RTN4, POSTN, COL1A1, PIGT, OSBPL10, MYH10, S100A16, CASP1, PIM1, AGT, CLEC11A, PPIB, GLT8D1, BMP4, FUT8, PREB, TSPAN4, WNT2B, DPYSL3, SOCS3, NPC2, TGIF1, SPON2, CFI, DDHD1, PROCR, JUP, S100A6, PTGDS, PLEKHG1, SRPRB, DHRSX, OLFML3, ICAM1, CYB561, GLB1, HSBP1L1, SULF1, AFDN, P3H1, ERRFI1, NEK6, TGM2, ETS2, CKAP4, PLOD1, CLMP, CRELD2, F2R, MMP14, SULF2, LGALS3, MMP19, EFEMP2, FCGRT, TBX3, PPIC, TGFBI, PLTP, GSN, CXCL12, GBP3, IER3, ADD3, MDFI, SPON1, GLT8D2, PDGFD, PGRMC2, NINJ1, BMP7, HEXB, RHOBTB3, PGM1, BIN1, EMP3, CHPF, GAS7, ALDH1A3, MEST, FOXF1, TXNDC5, LSAMP, AKR7A2, FKBP11, FSTL1, VKORC1, GLMP, FYN, LSP1, RRBP1, ITGA5, GDE1, CTSH, CNN2, TRIO, ZFP36L2, NBPF1, WLS, CTSB, ADH5, HACD3, APCDD1, CIBAR1, TGFBR1, PSMG1, CREG1, PLBD1, CTHRC1, ARSA, NBL1, FHL2, C1S, HACD4, DCN, SRPX2, COL27A1, FKBP14, PLBD2, PDIA6, SLC6A6, NICOL1, IGFBP5, PLPP5, MFAP2, ABI3BP, C1RL, PLEKHA5, GPR137B, MRC2, HTRA3, IGFBP3, TSPAN11, PLD3, LDLRAD4, HSPG2, COL3A1, DSE, CHL1, FBN1, ARAP1, CHID1, WWTR1

Column: 13046_2024_3114_MOESM3_ESM.xlsx-CAFs_markers_副本-Unnamed_1
Genes (552): HSDL2, NOTCH3, EIF2B2, NMD3, ANGPT2, CNST, MARCHF2, EPN2, NTN4, SMARCB1, AIG1, SLIT3, TMEM120A, KANK2, GJA4, LAMA5, SORT1, PDE1A, NCK2, COL14A1, CCDC107, ATP1B3, CDH6, CHCHD10, CRISPLD2, B3GNT2, CCND1, ATP1B2, MAP3K20, GPI, MCAM, RFXANK, ROCK2, SYDE1, MAP2K1, RASL12, NRARP, CAV2, RSU1, ARHGAP42, GPR20, HIP1, ENTPD1, IFITM2, PNMA1, TRIB2, INAFM1, CCDC3, APBB2, ITPR1, NBEAL1, RASD1, RASAL2, ARHGAP24, PNPLA2, PDE6D, TACC1, ATP2B4, MRTFA, FBXO32, RAD23A, CCDC102B, SPECC1, CALHM2, PTK2, HSPB2, BCAR1, ARHGEF7, ZEB2, TNS1, DNM1L, DENND5A, KLF9, B4GALT3, ENDOD1, RALBP1, AK1, MPRIP, PELI1, ARPC5, CPE, EPS8, ERF, PDGFA, TRPC6, RABGAP1, KNOP1, RAB21, ITGA7, LBH, KRT18, DAB2IP, ITGA4, IFIT3, CHN1, PGF, ARHGDIB, FAM241A, CD46, HSPA2, THY1, GBP2, ADGRF5, PLCE1, NIN, CNN1, GJC1, YAP1, PACSIN2, CSPG4, MYL6, NUDT4, PLEKHB2, PCDH1, CSRP1, TGFB1I1, METRN, CAMK1, TMEM242, RGS16, SVBP, TRPV2, ANGPT1, PTP4A3, TAGLN, SEMA4C, INPP4B, ENAH, MGST3, SLC12A2, EGFL6, NDUFAF4, PRKG1, HEYL, IRAG1, PALM2AKAP2, CABIN1, HSPB6, MYO1B, JAG1, DDA1, PDGFRB, TEAD2, CD248, SLC19A1, S1PR3, TPM1, CAVIN3, SLC44A2, SMOC2, RAPGEF2, NRGN, SAMHD1, TMEM184B, RNF152, TPM2, TPPP3, AFAP1L2, DMWD, CAMTA1, RBFA, KCNJ8, CACNA1H, NIBAN1, GUCY1A2, CSRP2, LAMB2, NPNT, JUND, MAP3K7CL, MT1E, ARHGAP1, GSTM4, ACTB, PDCD10, UTRN, SEPTIN9, ADAMTS4, HK1, SASH1, OSBPL9, MSRB3, CDKN1B, TOB1, WDR1, CYTH2, CYSTM1, TNS3, GUCY1A1, CAMK2N1, ASAH1, PLS3, CCT8, CYCS, CACNA1C, COL4A2, PRSS23, PLEKHO1, PDE5A, CREM, HOXB2, CALD1, ADAP2, SIK2, C1orf54, ARHGAP17, RGS5, CRTC3, SORBS1, LZTS1, LHFPL6, ISG15, UBA2, DACT3, KCNMB1, SLC43A3, GUCY1B1, MARCKSL1, ISYNA1, CD44, YPEL2, ACTA2, MYH11, HIPK2, NAB1, NES, TBX2, TRAK1, PLCL1, CAVIN1, NOTCH1, SYT11, CDK2AP2, NFASC, CS, RILPL2, HCFC1R1, MAPKAPK2, OSTF1, PTMA, GSK3A, PLXND1, MYLK, CTBP2, MOCS1, OLFML2B, HIF1A, MFGE8, FMNL3, SPARCL1, NRIP2, CRIM1, BMP1, GYG1, COX7B, COX6C, VPS72, SAE1, SYNE1, ADAMTS1, STARD7, COL18A1, LIPA, ARHGAP10, ASAP2, CSNK1E, COX4I2, OAZ2, NR4A1, LIX1L, CSK, MKRN1, SEPTIN5, LYST, KIRREL1, EPAS1, HDAC5, PRMT2IP, MIMS2, GPCPD1, SYNPO2, NET1, DNAJB4, MEF2C, AOC3, SMIM12, EHD2, FAM13C, ZNFX1, RGS7BP, RERG, DAAM2, PPP1R14A, ATP5F1B, ARHGEF2, RASL11A, PHLDB2, SEMA5B, KLHDC8B, GADD45B, SMTN, ITGA3, ACTN4, ESAM, ECE1, GAMT, ASPN, IGFBP7, C1QTNF1, PPP2R5A, PHLDA2, VASP, HIGD1B, DMD, MUSTN1, INF2, NR2F2, ACTG2, EDNRA, SH3BGRL, PPP1R12B, ACYP2, ITGA1, MYL9, ABTB1, CHURC1, RAB6B, NID2, MYO1D, COL4A1, PMEPA1, PTPRK, PEAK1, RHOC, BCL7B, C1QTNF2, SEMA5A, CBL, FOXS1, LRRFIP1, ATP5MK, ETS1, VASN, TBC1D1, DSTN, MAP7D3, H2AJ, NUTF2, PPP3CC, RAP2A, CD59, COX7A1, ID4, TNFAIP1, LMNA, AKAP8L, IQGAP1, SMG7, FRZB, ADISSP, CXXC5, NDUFS2, FKBP4, RB1, CSRNP1, MIDN, LMOD1, TSPAN15, LINGO1, CAP1, UBE2A, CNNM2, SYNM, THBS1, ZDHHC1, MSN, EBF1, RHOQ, CRYAB, ARID5A, PPP1R12A, SEPTIN4, EPHA3, LRRC32, PLXDC1, SOX5, SOD3, TMEM74B, CD9, RRAD, BCAM, GADD45GIP1, SGCA, ARHGEF12, AKIRIN1, SYNGR2, NDRG2, ARHGAP15, FADS3, STOM, MAPRE2, PCSK7, GPRC5C, SLC40A1, SELENOW, MLLT6, RASSF1, PDLIM5, GPR4, ARHGEF17, LURAP1L, FAM107B, CLIC1, HIPK1, MTCL2, BCL2L1, CAMK2G, PPP1R18, AEBP2, KLF6, FRMD4A, NRP1, NDUFA6, ADGRA2, SNRK, IER5L, SOCS2, SEPTIN7, ATF3, SBDS, CALM2, ACAN, CDC42BPA, CORO1B, EGFLAM, ANP32A, CHSY1, TINAGL1, CLMN, TESC, ABCC9, ARHGEF9, COBLL1, ACO2, KCNS3, FDFT1, MEF2D, ZFHX3, COL5A3, CAV1, CHRD, CPNE2, ELOVL5, ECM2, PARM1, TMEM47, LGALSL, SYNE2, SMAP2, EPB41L1, DMPK, EFHD1, SMIM10, ID3, FILIP1, HES4, DUSP14, HSPB8, KLHL23, PLPPR2, SYTL2, UACA, PELO, NEURL1B, PAWR, ADIRF, NT5DC2, COMMD7, BBX, SORBS3, POLD4, C11orf96, ARHGAP29, IL34, MRTFB, SH3KBP1, AXL, LYSMD2, ANXA6, SLC25A5, SERPINI1, ADCY3, YWHAZ, HAGH, ZNF664, OLFM2, OR51E1, MTHFD2, LASP1, TES, UBE2E2, TLE1, RCAN2, PDE3A, EIF4EBP2, AGRN, KIAA0040, H1-0, SMC6, LGI4, STK38L, ENPEP, EHBP1L1, TLN1, CDS2, RBPMS2, LGMN, SLC7A2, RNF5, YPEL3, RELL1, ARPC1A, DTX3, PLEKHG2, AGO2, TSC22D1, NFU1, ROCK1, FLNA, IGFBP2, SUN1, KCNE4, RASGRP2, UBE2E1, OLFML2A, FAM162B, ADAMTS9, CRIP2, MAP1B, CRIP1, ANO1, SLCO3A1, SGIP1, HEY2, ISCA1, SEPTIN6, COX7A2, PLEKHH3, DEPP1, EHD1, DBNDD2, PTGIR

Column: 13046_2024_3114_MOESM3_ESM.xlsx-CAFs_markers_副本-Unnamed_2
Genes (67): SLC1A5, PDGFRA, PITX1, EMILIN1, NKTR, SAT1, TTC19, MCTP2, LRP1, EGFR, PHF14, ABCA8, RBM33, TMEM176A, SBF2, ADH1B, SCARA5, PLPP3, BMPR1A, CDK5RAP3, GTF3C1, MATN2, ADAMDEC1, NFAT5, ZFP36L2, SUPT20H, PTGDS, TXNIP, RIC1, FNBP4, NUMB, CXCL12, BMP4, CD74, SIRAL2, NOVA1, S100A13, APOD, SELENOP, MFAP4, LSP1, TCF21, IL6ST, GADD45G, APOE, INTS6, PWWP3A, CXCL14, PLPP1, RC3H1, FIP1L1, PRKAR2B, LTBP4, CFD, NPHP3, PLTP, NBL1, PUM2, SPG7, NRIP1, IGFBP3, TNFSF10, FBLN1, TMEM176B, STMN2, DYNC2I1, MMP2

Column: 13046_2024_3114_MOESM3_ESM.xlsx-CAFs_markers_副本-Unnamed_3
Genes (1494): XPO6, KPNA6, CDK19, NOP16, HIP1, RDX, DYNC2I2, GMPPB, AAMDC, CHEK2, RAD23A, EGFLAM, NT5C3A, OLFM1, CHD1L, IPO9, PAXX, LCORL, CMTM7, MYO1C, DUSP14, ODF2, ECT2, ADAM15, ARL6IP6, SYNCRIP, TUBA1C, NUP155, ITGA4, TELO2, OXCT1, NUDCD1, EMSY, CKAP2L, NDUFB6, MRE11, CENPB, ITGB3BP, UQCC2, ZMYM1, LRR1, ACD, GALNT1, PKMYT1, POLR3D, APOLD1, CDC25B, PPIL1, CDCA7, MSH6, PRIM2, MIS12, CASP3, SNX5, PRSS23, ING3, OBI1, CCAR2, CISD1, ATP5MC3, LSM5, DNAJC9, KIAA1143, AP1S2, UBE2L3, CNPY3, SLF1, CBL, HACE1, CDCA3, TACC3, PHGDH, OPN3, CAD, NME1, OIP5, TXNDC17, GLA, PSIP1, SMARCA4, CYCS, GLRX3, GEMIN6, BID, SNRPG, TOP3A, ZNHIT3, GTF2H1, PRKACA, STARD4, DCTPP1, ACAD9, NDE1, TFDP1, EEF1E1, SLC12A2, DUSP5, GMFG, PKNOX1, NUF2, MARCKSL1, FBXO4, MIS18BP1, GPSM2, HMGN2, DKC1, UQCRH, WEE1, NHP2, ARHGAP15, GUCY1A2, CENPH, ALDH16A1, EBP, ERLIN1, RAPH1, MCM8, TEX30, H2AZ2, PRKDC, GPR4, VDAC1, POLA1, LMNB1, FURIN, YEATS2, EZH2, RABIF, SLF2, RCC2, LMNB2, ISCA2, YWHAH, HIRIP3, ZNF93, CENPA, MKI67, GJC1, CCNB2, KIF23, CHAMP1, PSMA6, FOXM1, H1-2, RBL1, SCCPDH, BUB1, SMC2, ARL13B, DLAT, MTHFD2, KIF18A, ZNF576, PDIA4, TMEM74B, TMEM97, SRP19, GMNN, STARD3NL, SSBP1, VDAC3, PMF1, CTNNAL1, PINLYP, KPNA2, GAS2L3, BMP8A, UNG, PRMT7, CDC45, MDC1, TESC, MICOS10, XPO1, GTPBP1, DNMT1, DHX9, SOCS2, RBM10, KNL1, LDHB, TXLNA, NEK4, UBE2V2, SUGP2, CAPZA1, NUDCD2, TPGS2, BMP1, GTF2H3, CEP83, WDR76, NIPA2, IFRD2, POLR2L, HMGB2, TUBB3, C21orf58, ELP6, TNC, CENPL, GRK6, KIF18B, UTP4, PRPF4, PRORP, MTCL2, SEPHS1, SDF2L1, PTGES3, SUPT16H, UBE2T, RASGRP2, DOT1L, PDZD11, GUCD1, SCAPER, TIPIN, NES, BMP2K, BOP1, ATP1B3, RAN, S100A3, KIFC1, HDGF, DBF4, TRIB2, KNSTRN, NRSN2, CDKN2C, CALM3, PHIP, RAVER1, NCBP2, MACROH2A1, ELK1, RIF1, CKS2, XRCC1, EEF1AKMT2, SUMO2, SUB1, TPX2, DTL, NCS1, DCUN1D4, GPX7, STAG2, EXOSC8, SMIM13, ZNF85, HMBS, H2AC14, NUP93, TMX1, TIPE1, IMPA2, UTP11, PAICS, LSM2, TSEN54, FIBP, SRSF2, THOP1, P4HB, FANCL, ACAT2, IKBIP, FBXO22, APOO, HJURP, TRMT11, SP3, AGRN, PCNA, NCAPD2, ATP5PB, NUP88, CAMK1, CIP2A, CCDC137, FBXL5, MELK, DOCK10, NEMP1, HPRT1, SACK1D, SNRPB, SEPTIN11, TARBP2, PSMA2, HACD3, CPAP, ESCO2, MSANTD3, NDUFA6, MAPRE1, TCF3, MAGOHB, SFXN1, TOE1, LSM6, ARHGDIA, RPA3, CENPK, RAD51C, SIGMAR1, SAMD1, KNOP1, PDS5B, LRRCC1, MTHFD1, FDPS, CDC20, FJX1, GPATCH4, MRTO4, TAF9B, TEAD4, CHN1, SKA2, MND1, ARID1A, CLSPN, ARMC1, POP7, ZGRF1, HNRNPA2B1, NPM3, RPUSD1, ZNF738, C1orf174, COL4A1, CSTF2T, POC1A, LZTS1, TOR3A, HOXB7, CTPS1, RECQL, CDC25C, NUP188, OR51E1, SMIM12, SMC1A, TMEM107, POLE, SSRP1, SLC2A4RG, AIDA, TMPO, FAIM, CFL1, PPP1R14B, RECQL4, MKKS, BOLA3, GPX8, TPRKB, ELOC, RNF168, COX7B, PSMD6, ARPC2, DTYMK, RPA2, CHCHD3, DPP3, PGAM1, MZT2B, ILF3, SLBP, ADISSP, PPP2R5D, EXOSC9, ALYREF, ABI2, COPS3, ARHGDIB, UQCR10, LRRC8C, SMG9, RLIG1, LNPK, SIVA1, NUCB2, AFAP1L2, WDHD1, MOV10, G3BP1, GTF3A, HINT2, UBALD2, GAPDH, PDXP, NOP56, EZR, SGTA, ATR, NOMO1, RUVBL1, FADS1, HSPA13, UGGT1, HCCS, TOP2A, TDO2, TXNDC9, ESYT1, SRBD1, PARPBP, PSRC1, COL5A3, TROAP, PPM1G, RFC3, GRB2, HNRNPF, H2AX, LAS1L, PRRC2A, CEP97, FEN1, CS, ENOPH1, CRMP1, POFUT1, UXS1, DDX55, JADE1, RASSF1, MCM5, SH2D3C, PMS2, CKAP5, ADRM1, GNL3, SPC24, H3C2, HPF1, PBK, PRPF40A, SLC25A5, COQ2, HCFC1, CMC2, CISH, SNRPD2, COG4, UQCRFS1, ZCCHC10, SH2B3, CISD2, MAPKAPK5, CDC5L, DEK, H2AZ1, CASP8AP2, ATAD5, XRCC5, FBL, ANGPT2, CENPE, DAG1, NXT1, EIF4EBP1, ZNF598, ENO1, RCAN1, TMSB10, WSB2, DGKD, ALCAM, MCMBP, EMC1, DHX15, SETD3, DAZAP1, RBBP7, ARHGEF6, EED, AHCTF1, FUS, CEP290, AURKA, GEMIN7, CDKN2D, TMEM18, NRM, SENP1, MAD2L1, GPN3, RNF214, ZNF121, KATNBL1, MEX3D, VCF2, FXN, DNAJB11, H4C3, GPALPP1, MZT2A, NECTIN1, RAD1, NCOR2, CEP89, DNLZ, PRKD3, TARS1, DONSON, RAD18, UBAC1, PRADC1, YBX1, CNTLN, EMC6, ARPP19, NOC3L, PDAP1, COX20, INCENP, DEPDC1, RFC1, IPO11, BUD13, ACOT7, CCT2, DUT, PRIM1, FKBP11, TUBB6, CCDC88A, RPA1, PLP2, KMT5A, CHEK1, NUP50, ABHD10, PTTG1, CCT5, HMGB1, FHOD1, SRGAP2B, ENY2, NDC1, MUTYH, SRSF10, GORAB, FUBP1, PANK2, NASP, GSPT1, KPNB1, DHFR, KHSRP, CEBPG, U2AF1, RCCD1, PCLAF, WRAP53, TUBB, CCDC3, PAM16, NT5DC2, NUP107, IL1RAP, ARPIN, OAS3, TUBB4B, CCDC86, UBR7, CCM2, EIF1AX, CHTF18, CLIC1, PSMC3, C5orf22, PRPSAP1, ENPEP, ME3, RAD51, RACGAP1, EIF3A, PTMS, AMOTL1, CCDC28B, NDUFS8, ATP5MC1, KIF4A, SNRNP27, MASTL, ANLN, FAM110A, RNF4, ZNF410, HES4, SPDL1, THUMPD3, CALM2, NDUFA2, POGLUT2, NUP85, ORC5, TNFRSF12A, CPSF2, SRP9, CASP6, PDCD5, NUP37, UBE2C, CKS1B, NOL10, CANT1, ZC3H18, PLK4, HMMR, EFCAB11, PMS1, PAK1IP1, CGAS, FANCI, TCF19, LMO7, EXO1, PPP5C, SQLE, SYNE2, RUVBL2, TRIP13, DIAPH3, UMPS, CDC7, CCDC34, HEY2, SMC4, CBX3, TMEM160, SRRM1, DYNLT1, SMYD2, HNRNPM, HNRNPD, NDUFS6, SMS, CEP152, IVNS1ABP, USP13, PSMA4, GOLT1B, BBS7, MANEA, PXMP4, UACA, ZNF260, EMC9, WDR54, ZFP91, CEP135, MTAP, HRAS, UBE2S, CKLF, LSM1, THY1, ERH, CEP78, SLC20A1, C6orf62, ZWINT, NCAPD3, SCARA3, TRAF2, HAUS5, MSH5, ORC3, RGS19, SRPK1, MIS18A, H1-5, PA2G4, HDAC2, TPM3, RAB27A, SPECC1, ANKRD36C, CCDC14, PUM3, FBLN7, DGKH, ALG5, PRR11, HAS2, ERGIC2, UFD1, ANKRD52, HAUS1, GMPS, PIMREG, ALKBH2, UCHL3, TEDC1, MYBL2, WDR62, LARP7, TSR1, SRR, C8orf76, NSD2, B3GALNT1, HLTF, DDX11, ACTL6A, STIL, CCNF, LYRM2, MCAM, MPHOSPH9, SNRPA, NSL1, NF2, HNRNPH1, KIF15, FANCA, CLOCK, CCND3, TYMS, C1orf54, BRIP1, MYO19, CDCA7L, PTBP1, UPF3B, BAZ1B, TIMELESS, GEN1, SPAG5, PFKP, USP37, ORAI2, SAC3D1, ADAMTS4, UBAP2, YIF1B, STIP1, HAUS8, COX5A, SEPTIN8, DCK, MANF, ATAD3A, ST3GAL3, DCXR, COX4I2, XPO5, RALY, PBRM1, UQCC4, DCP2, FAR1, CALM1, KATNAL1, GAS2L1, SPC25, IPO7, FADS2, USP1, RTKN2, SZRD1, RNF26, RAD54L, DERL3, RCC1, CEP57L1, PTBP3, NCAPG, IFT25, GGCT, GTPBP4, SAAL1, CHAF1A, CYB5R2, EBNA1BP2, CERS6, LETM1, LIN52, ABCB10, KIF22, GLOD4, LRRC58, CBX5, EIF4E, TTF2, AEN, FES, IQGAP3, CPSF3, TK1, YEATS4, VCF1, BARD1, THOC3, TRIM27, ZNF43, SARNP, MZT1, ZCCHC8, CDC27, EGFL6, MAZ, NRGN, NDUFV3, KNTC1, SLC31A1, TDP1, ITGA1, FARSB, ATIC, MAD2L2, CENPP, DNA2, PPIP5K2, HINT1, MTF2, MLH1, CBX1, NAP1L4, NTMT1, CENPN, CENPT, RSU1, GAMT, GTPBP2, GTF3C6, AMPH, CENPU, NQO1, TMEM106C, BTF3L4, NEDD1, BMAL2, DLD, CDK2AP1, SEMA5B, UCK2, AIMP2, PSMD14, CKAP4, C2CD3, ASB1, CDT1, CYREN, SH3GL1, RFC2, CHAF1B, BTG3, RC3H2, FLT1, CCP110, ASAP1, PLEKHB2, UCHL5, RB1, BLMH, LIG1, NUSAP1, SART3, PHF5A, HNRNPA1, FOXRED1, SRSF6, MED1, LSM4, IPO5, PTPN12, ASPM, NUDT8, APAF1, CDCA5, SNRNP25, R3HDM1, AP2S1, XTBD1, ANP32B, PLK1, H1-1, CCDC18, NDUFAF8, POLR2D, LGALS1, PSMB9, CDK2, CEP55, COX8A, RPN2, ELP5, C9orf40, NUCKS1, RHNO1, PRELID3B, BUB1B, KIF11, CEP20, C1QBP, ANAPC15, NBPF26, MNS1, FANCD2, SHCBP1, KIF2C, NTAN1, CEP15, LSM3, C4orf46, GINS1, ILF2, AURKB, PSMG1, PANK4, POLA2, TRIM59, DIAPH1, HMGN1, RWDD4, RNASEH2A, CHCHD2, RBMX, CEP57, DGCR6L, CENPQ, FOXN2, EPB41L1, ADAP2, NUDT15, MFN1, EIF2B3, TP53, COA1, IFI27L1, PURB, GNAI3, MEA1, LBR, SNUPN, COL9A1, PHF19, LHFPL2, CAMK4, GSS, ALG9, CKAP2, DCPS, CPXM1, SLC7A6, DLGAP5, DDB2, EIF5A, MYH10, CCT8, GTSE1, PLGRKT, UBE2N, RFWD3, SUZ12, HNRNPR, STX2, NAE1, AGPAT5, HNRNPA3, BUB3, CDC6, RMI1, MDH1, RAB8A, CIAO2A, MXD3, UQCRQ, ANAPC1, TXNL4A, MCTS1, ICMT, TRIM37, SNRPC, UTP20, IFT22, MEST, AMMECR1L, CARHSP1, SMPD4, CEP162, NOP58, PRC1, PSMD1, SDHAF3, SCML1, RNF34, G2E3, SAE1, PAFAH1B3, PARK7, SLC43A3, MAFK, NIN, RGS5, NIPSNAP3A, ZFYVE19, BLM, PSMC3IP, NDUFB1, GAR1, CCT6A, CENPM, GLRX5, HMCES, TLK2, BCL2L12, LRRC59, H1-4, HMGN5, MBOAT7, MTHFD1L, NRAS, DNTTIP2, CEP43, ARHGAP11A, EIF4E2, GTF2A1, POLE3, RMI2, ZWILCH, RUSC1, TPI1, NOP14, DCAF15, TTK, POLD2, NME4, MYO1B, KPNA3, GON7, NIP7, SLC30A7, MCM10, CEP295, CCNA2, VRK2, PPP1CA, METTL1, CYC1, GINS2, GART, C16orf95, HSPA12A, NUTF2, PFN1, ARL6IP1, PHTF2, TOR1A, TP53RK, MIMS1, UQCRC1, CNOT6, CCHCR1, LRWD1, LMF2, IFIT3, MSH2, NUDC, PSMA3, PTN, PSME2, NIT2, CSPG4, KRI1, TBCD, NIF3L1, PRPS2, NUFIP1, CDK1, MTMR6, C1QTNF2, DDA1, LSM12, PTRH2, B3GNT2, SKA1, DEPDC1B, TMSB15A, KDM2B, USP5, TSPAN5, THOC6, RPP30, TM7SF3, MED14, NAA38, NGF, DENND2A, NCAPH, TIGAR, CSK, AURKAIP1, EDC4, EIF1AD, TUBA1B, AFG2A, REEP4, HAUS6, PCNT, PDE1C, COLGALT1, NEIL3, SPATA33, FAM111A, CREM, SNRPA1, GNG2, PALM2AKAP2, CEP128, CENPW, KLHL22, OLA1, BIRC5, PXMP2, MIIP, CDC23, LYAR, TRAF4, PAK1, POLD1, NOM1, PPIH, TUBGCP3, CDCA2, EPHB4, TALDO1, DPM2, NUP205, AP1B1, HAUS3, RPP25, CDK5RAP2, TAF1B, PAQR4, METTL4, C2orf69, BCL7C, GNPNAT1, FAM162B, PSME3, POGLUT3, SVIP, SMC3, MMS22L, TRIAP1, PLXNA1, KIF2A, SMC6, ISOC2, IMPA1, E2F1, PDHA1, MMAB, BATF3, PIN1, PKM, ZNF431, RBFA, CAAP1, STAMBP, BOLA2, GUCY1B1, SCLT1, SLC39A8, H2AC11, GINS4, RFXANK, GTF3C3, NPAT, NNT, NOPCHAP1, MCM6, BRCA1, NUP153, LIN54, RBBP8, TRIM28, NSMCE4A, NID2, NREP, LDHA, CETN3, KIF14, FASN, TCEAL7, SRSF3, JPT2, CCNB1, HP1BP3, SEPTIN9, CDK16, SH3KBP1, SF3B3, PPAT, PCGF6, PARP2, BZW1, FANCG, VASP, SLFN11, LURAP1L, RANBP1, CNOT10, VRK1, MAPK8, FKBP14, DCUN1D5, MYBL1, LRRC57, POMP, ADGRF5, SEPTIN10, NCAPH2, UHRF1, NFATC2IP, BRIX1, WDR5, COTL1, SET, PPIA, CDK4, NCAPG2, CLN6, FBXO45, ACAP3, FTSJ1, CCDC167, BAZ1A, E2F3, MAP3K11, FBXO5, RFC5, TMA16, SLC25A13, TLCD3A, CBFB, CDCA4, ATP5MF, DEF8, IER3IP1, PABIR2, CEP192, TCERG1, ARPC5L, NDC80, VKORC1L1, HMGB3, SANBR, SRGAP2C, BRD8, MCM4, PSMB7, POC1B, CDKN3, MLLT11, MCM3, SNRPD1, C1QTNF6, GPATCH11, PSPC1, AP3S2, STMN1, DNAAF5, GEMIN5, JPT1, FSAF1, PMM1, TFRC, INF2, HAT1, SIN3A, DDX21, SCO1, GTF2H2, CDKN2A, MAP2K1, PDE6D, SNRNP40, SNRPE, PRR14L, SGO2, RAPGEF2, COQ8B, LSM7, ACAN, ANAPC11, PIGX, FIGNL1, ASF1B, EIF2S1, SS18L2, GPC4, KIF5B, ATG3, SLIRP, ZMYND19, RHEB, MCM7, MORF4L2, DYNLT2B, ANP32E, H3C10, RBPMS2, PGM2, GLRX2, EPOR, ENOSF1, DGCR8, ORC6, BRCA2, PRIMPOL, CENPF, HYOU1, RRM2, NUP62, DBI, QSER1, ANKRD28, CSE1L, DSCC1, ACER3, NDUFA12, CCND1, HNRNPC, SMCO4, PGP, VPS35, SKA3, RAD51AP1, PTMA, CFAP20, PRPS1, MPDU1, CSTF2, CYBA, ASF1A, CNIH4, KIF20A, NOL12, ZNF107, COMMD4, NHLRC3, KIF20B, ELOA, POLD3, CPOX, PMAIP1, SHMT2, FAM111B, GGH, AKIP1, ABHD11, PARP1, NEK2, CENPX, FKBP3, SRRT, CENPS, NR2C2AP, CDCA8, SLC25A24, CASP7, TOPBP1, MYO10, ATAD2, SMARCC1, SAP30, UBA6, HTATSF1, ARHGAP26, LINGO1, TUBB2A, CLIP2, MDK, NUDT1, ARPC5, SNRPF, LIMD2, DDX39A, CINP, KIFBP, CNTRL, NUDT5, ASH2L, KLHL23, SKP2, RAD21, ABHD3, HAUS2, FRMD3, TTL, RBM17, B4GALT2, PAGR1, TCOF1, H2AC13, PPIF, FBN2, SNRPD3, HNRNPAB, ERAP2, LPL, CEP41, PHF6, VBP1, PABPC4, SGO1, FN3KRP, TMEM237, KIAA0586, OLFML2B, UBTD2, RNASEH2B, C12orf75, NUP58, ANP32A, NAA15, MCM2, PRTFDC1, GNB4, TXNL1, VPS29, NAP1L1, RBBP4, ATL3, PRDX3, FH, TMX3, PPP2R3B, USP14, CYB5B, RANGAP1, ADAMTS12, TAF9, CNOT1, ALDH7A1, TIMCC, SPA17, LRRC42, ANKRD9, ENDOG, CACYBP, OLFML2A, WBP11, DSN1, GLO1, C1QTNF5, CHCHD1, HAUS4, NUDT21, CTDSPL2, H2AC20, HMGXB4, TEDC2, CCNE2, CENPO, NUP54, RFC4, CASP2, LSM8, NOTCH1, BAX, KBTBD2, RRM1, HELLS, ABCG2, FAABTP, ACYP1, BANF1, NFATC3, MYCBP, POLR3K, RNPS1, TUBG1, ZNF367, NDUFB3, TBC1D15, LYPLA1, CTNNBIP1, CIT, NUCLEOLIN, RABL6, LRRC45, BAK1

Column: 13046_2024_3114_MOESM3_ESM.xlsx-CAFs_markers_副本-Unnamed_4
Genes (172): SULF2, TMEM98, CKLF, CLEC11A, CDKN2A, COL8A1, DCBLD1, CGREF1, SFRP4, BBC3, IGFBP7, MYH10, CCDC146, C1S, GATA6, RBP5, C1R, ITGBL1, SDC3, MDFI, ROBO1, POGLUT2, FMO3, LTBP2, DCN, PDPN, EMILIN1, COL5A1, PGM1, TMED3, CCDC34, ADAMTS12, SVIL, PLOD1, SEPTIN11, GGT5, NFE2L3, COLEC11, NUMBL, MMP11, ADAM23, DIO2, CDH11, BOK, TIMP1, EFEMP1, EEIG1, LMO7, VCAN, CFLAR, ARL4C, SPON2, KDELR3, COL1A2, CPXM1, NEDD9, PDGFRA, SERPINE1, ARL2BP, TSHZ2, RPP25, THBS2, HLA-DRB1, MOXD1, CREB3L1, FKBP7, NR1H4, FAP, SERPINF1, ANKH, SPSB1, TNFRSF6B, MBP, HHIP, BST1, TSPAN9, LGALS9, BLOC1S2, THY1, COL6A3, ITGA9, PLXDC2, OSTC, CTHRC1, COL6A1, ITGA2, ZNF451, ICAM1, F2R, RCN3, CPZ, CTSH, YIF1B, FMO2, L3HYPDH, CST1, NPDC1, RYBP, DUSP6, TNFSF11, COLEC10, PREB, FHL2, ALDH1A3, CACFD1, GPC1, TPST1, CTSC, TMSB10, PODN, MMP2, CCDC68, GAS7, DPYSL3, F2RL2, HTRA3, HS3ST3A1, GPC3, PLEKHG1, GXYLT2, HGF, SCG5, MDK, CYP1B1, PAPLN, CDC42EP3, IL18BP, CHPF, SULF1, LXN, MAGED1, P4HB, GPBAR1, MFAP2, TMEM176A, KIAA0930, LOXL1, NTM, FHOD3, ISLR, GEM, NEK6, SPARC, TDO2, HCLS1, MEST, PLAU, WNT2, COL3A1, EFEMP2, IL32, CLSTN3, MMP23B, SLC12A8, SPRY1, COL1A1, CFI, SNX8, APOD, RBP1, RAMP1, UBD, C7, SLC35B2, LY96, KIAA1755, TNFSF13B, KDELR2, INHBA, UGCG, SPOCK1, LUM
